Paper: PMC6554354
Gene lists read by software from the paper's tables and supplementary files (Rummagene). Names were converted to human gene symbols, whatever the organism studied; row order is not kept.

Column: 41467_2019_10443_MOESM10_ESM.txt--LTL_Regional_Gene
Caption: Gene Ontology (GO) term analyses and canonical pathway analyses based on the 2**6**  Supplementary Data 6
Genes (246): AASS ABHD16B ABHD4 ACAT1 ACBD3 ACOT1 ACOT2 ACTRT3 ACYP2 ADCY4 ADCYAP1 AJUBA ALKBH8 ARFRP1 ASB15 ATM ATMIN C11orf65 C11orf87 C14orf93 CALHM2 CARMIL3 CBLN3 CDC42BPA CDH13 CDYL2 CENPN CETN1 CFAP36 CFAP43 CFAP58 CHD8 CHMP4A CIDEB CIMIP6 CLHC1 CLPTM1L CLUL1 CMC2 CNNM1 COL17A1 COLEC12 COQ8A COX15 CPNE6 CUL5 CUTC DAD1 DCAF11 DCAF4 DDX10 DHRS1 DHRS2 DHRS4 DHRS4L2 DNAJC5 DNAL1 DPF3 EEF1A2 ELOC EMC9 EML6 ENOSF1 ENTPD7 EXPH5 FDX1 FITM1 FNDC11 GAN GDAP1 GMEB2 GMPR2 GOLIM4 GOT1 GPR37 GRM8 GSTO1 GSTO2 HEATR4 HELZ2 HPS1 HSBP1 HSD17B2 HYAL4 IPO4 IQUB IRF9 ITPRIP JPH1 KCNB2 KCNQ2 KHNYN LIME1 LIN9 LMOD2 LPCAT1 LRRC31 LRRC34 LRRIQ4 LTB4R LTB4R2 LY96 MARCHF1 MDP1 MECOM METTL4 MIDEAS MIXL1 MPHOSPH6 MSANTD4 MSC MSMO1 MTIF2 MYNN NAF1 NDC80 NDUFA5 NEDD8 NEDD8-MDP1 NEK9 NFATC4 NKX2-3 NOP9 NPAT NPY1R NPY5R NRL NUMB NYNRIN PAPLN PARP1 PAX4 PCK2 PLCG2 POGLUT3 POLG POT1 PPDPF PSEN1 PSEN2 PSME1 PSME2 PTGR2 PTK6 PYCR2 PYROXD2 R3HCC1L RAB2B RAB39A RABGGTA RBM25 RDX REC8 RGS6 RIPK3 RNF133 RNF148 RNF31 RPS27A RPSA2 RTEL1 SAMD7 SBSPON SDR39U1 SDR42E1 SEC62 SFR1 SH3PXD2A SLC12A7 SLC13A1 SLC25A28 SLC2A4RG SLC35F2 SLC6A18 SLC6A19 SLC6A3 SLK SMCHD1 SPAM1 SPTBN1 SRMS STMN3 STN1 STUM TERF1 TERT TGM1 THOC1 TINF2 TKTL2 TM9SF1 TMA16 TMEM229A TMEM70 TNFRSF6B TOX4 TPD52L2 TRIM61 TRPA1 TSPYL6 TSSK4 TYMS UCKL1 WASL YES1 ZBTB46 ZC3H12C ZFYVE1 ZGPAT ZNF100 ZNF14 ZNF208 ZNF253 ZNF257 ZNF410 ZNF429 ZNF43 ZNF430 ZNF431 ZNF486 ZNF492 ZNF493 ZNF506 ZNF626 ZNF66 ZNF675 ZNF676 ZNF678 ZNF681 ZNF682 ZNF708 ZNF714 ZNF724 ZNF726 ZNF728 ZNF729 ZNF730 ZNF737 ZNF738 ZNF800 ZNF85 ZNF90 ZNF91 ZNF93 ZNF98 ZNF99

Column: 41467_2019_10443_MOESM10_ESM.txt--Overlapping_expression-age_associated_genes
Caption: Gene Ontology (GO) term analyses and canonical pathway analyses based on the 2**6**  Supplementary Data 6
Genes (19): ATM DCAF4 DDX10 ENOSF1 GSTO1 IPO4 IRF9 ITPRIP LPCAT1 MARCHF1 MSC NPAT PARP1 RIPK3 RPSA2 SH3PXD2A SPTBN1 THOC1 ZNF800

Column: 41467_2019_10443_MOESM8_ESM.txt--Overlapped_gene_s
Caption: For the 268 regional LTL genes, **4**  Supplementary Data 4
Genes (119): AASS ACAT1 ACOT1 ACOT2 ACYP2 ADCY4 ARFRP1 ATM CARMIL3 CBLN3 CDC42BPA CDH13 CDYL2 CFAP58 CLHC1 COL17A1 COLEC12 COQ8A CUL5 DAD1 DCAF4 DDX10 DHRS12 DHRS4 DHRS4L2 DPF3 EML6 ENOSF1 EXPH5 FDX1 GDAP1 GMEB2 GSTO1 HPS1 HSBP1L1 KCNB2 KHNYN LIN9 LY96 MECOM METTL4 MPHOSPH6 MSANTD4 NAF1 NDUFA5 NEK9 NPAT NUMB NYNRIN PAPLN PARP1 PARP10 PARP14 PARP15 PARP16 PCK2 PLCG2 POGLUT3 POLG POT1 PPDPF PSEN1 PSEN2 PTGR2 PTK6 PYCR2 RBM25 RDX RGS6 SDR39U1 SEC62 SH3PXD2A SLC12A7 SLC35F2 SMCHD1 SPTBN1 STUM TERT TGM1 TMA16 TMEM70 TPD52L2 TYMS UCKL1 YES1 ZBTB46 ZC3H12C ZFYVE19 ZNF100 ZNF14 ZNF141 ZNF143 ZNF148 ZNF208 ZNF253 ZNF257 ZNF410 ZNF429 ZNF43 ZNF430 ZNF431 ZNF432 ZNF436 ZNF486 ZNF492 ZNF493 ZNF506 ZNF664 ZNF669 ZNF678 ZNF681 ZNF682 ZNF708 ZNF737 ZNF738 ZNF852 ZNF90 ZNF91 ZNF98
